Gene lists read by software from the paper's tables and supplementary files (Rummagene). Names were converted to human gene symbols, whatever the organism studied; row order is not kept.

Genes (1091): AAAS, AARS1, AATF, ABCF2, ABL1, ABLIM3, ABRAXAS1, ACACA, ACD, ACLY, ACTG1, ACTN3, ADAT2, ADRM1, AFAP1, AGL, AHCY, AHNAK, AHR, AIMP1, AIMP2, AKAP12, AKAP8, AKT1, ALDH9A1, ALDOA, ALMS1, ALYREF, ANKRD26, ANKRD28, ANKRD44, ANLN, ANXA1, ANXA5, AP1M1, AP2A1, AP2B1, APEH, APEX1, APLP2, AR, ARFGEF1, ARFGEF2, ARID1A, ARIH1, ARNT, ASF1A, ASH2L, ATF1, ATM, ATP1B1, ATP1B3, ATR, ATRIP, ATXN2L, AURKA, AURKC, BABAM1, BABAM2, BAP1, BARD1, BCL2, BECN1, BLM, BORA, BPTF, BRAP, BRAT1, BRCA1, BRCA2, BRCC3, BRD1, BRD4, BRD7, BRIP1, BRSK1, BUB3, CABIN1, CABYR, CAD, CAMK2D, CAND1, CAP1, CAPRIN1, CAPZA1, CAPZB, CARM1, CASP1, CASP9, CATSPERT, CBX1, CBX3, CBX5, CCAR2, CCDC120, CCNA2, CCNB1, CCND1, CCNE1, CCNH, CCNL2, CCT2, CCT3, CCT4, CCT5, CCT6A, CCT7, CCT8, CDC16, CDC25C, CDC37, CDC5L, CDCA2, CDH1, CDK1, CDK16, CDK2, CDK4, CDK7, CDK8, CDK9, CDKN2A, CDKN2AIP, CDKN2D, CDKN3, CEBPB, CENPB, CENPF, CENPI, CENPU, CEP350, CEP43, CEP57L1, CEP72, CETN1, CGAS, CHD9, CHEK1, CHEK2, CHMP5, CIP2A, CIT, CKAP5, CLIC1, CLIP1, CLK2, CLSPN, CLTC, CMAS, CNN2, CNOT1, CNRIP1, CNTLN, CNTN4, COL1A1, COMMD1, COPA, COPB1, COPB2, COPE, COPG1, CPOX, CPSF6, CRBN, CREB1, CREB5, CREBBP, CRY2, CRYZL1, CSDE1, CSE1L, CSNK1D, CSNK2A1, CSNK2B, CSTF1, CSTF2, CTBP1, CTC1, CTCFL, CTNNA1, CTNNB1, CTPS1, CTSS, CUBN, CUL2, CWF19L2, DALRD3, DARS1, DAZAP1, DBF4, DBF4B, DCAF7, DCLRE1A, DCLRE1B, DCLRE1C, DCN, DCTN1, DDB1, DDX1, DDX17, DDX21, DDX23, DDX24, DDX39A, DDX39B, DDX42, DDX5, DDX54, DDX6, DES, DHPS, DHX15, DHX38, DHX40, DHX9, DIAPH1, DIMT1, DNAJA1, DNAJA2, DNAJA3, DNAJA4, DNAJB1, DNAJC10, DNHD1, DNMT1, DPY30, DRG1, DSP, DTNA, DYNC1H1, DYNC1I2, DYNLT2B, DYRK1A, DZIP3, E2F1, E2F4, EBNA1BP2, ECPAS, EED, EEF1B2, EEF1D, EEF1G, EEF2, EFTUD2, EGLN3, EGR1, EIF2S1, EIF3A, EIF3B, EIF3E, EIF3G, EIF3H, EIF3I, EIF3L, EIF3M, EIF4A2, EIF4G1, EIF5B, ELK4, ELOA, EME1, ENO1, EP300, EPM2AIP1, EPRS1, ERC1, ERCC1, ERCC4, ERCC5, ERCC6, ERO1B, ESR1, ESR2, ETAA1, ETS1, ETV5, ETV6, EWSR1, EXD2, EXO1, EXOSC10, EXOSC8, EZH2, EZR, FAM111A, FAM120A, FAM161A, FAM184A, FANCA, FANCB, FANCC, FANCD2, FANCE, FANCF, FANCG, FANCI, FANCL, FANCM, FASN, FAU, FBL, FBXO38, FBXO44, FBXO5, FHL2, FKBP4, FLI1, FLII, FLNA, FLNB, FLNC, FLT3, FLYWCH1, FN3KRP, FNBP4, FNTA, FOSL2, FOXO3, FUBP1, FUS, FXR2, GANAB, GAPDH, GAR1, GART, GATA3, GATAD2B, GCC1, GCN1, GEMIN5, GFI1B, GGN, GIPC1, GMPS, GNL3L, GOLGA5, GOLGA8A, GPI, GPN1, GPN3, GPR161, GPR3, GRN, GRPEL1, GTF2E1, GTF2F1, GTF2H4, GTF2I, GTF2IRD1, GTF3C4, GTF3C6, H2AC20, H2AC4, H2AX, H2BC21, H2BC3, H3C14, H4C1, HCFC1, HDAC1, HDAC2, HECTD3, HERC1, HERC2, HGF, HIBADH, HIF1A, HIVEP1, HLTF, HMBOX1, HMMR, HNRNPA0, HNRNPA1, HNRNPA2B1, HNRNPA3, HNRNPAB, HNRNPC, HNRNPD, HNRNPDL, HNRNPF, HNRNPH1, HNRNPH2, HNRNPH3, HNRNPK, HNRNPL, HNRNPM, HNRNPR, HNRNPU, HNRNPUL1, HNRNPUL2, HORMAD1, HP1BP3, HSP90AA1, HSP90AB1, HSP90B1, HSPA14, HSPA1L, HSPA4, HSPA4L, HSPA5, HSPA8, HSPA9, HSPB1, HSPD1, HSPH1, HUS1, HUWE1, HYOU1, IARS1, IFI16, IFI30, IGF2BP3, IKBKB, IL22RA2, ILF2, ILF3, IMPDH2, INPP1, IPO5, IPO7, IQGAP1, ITIH5, ITPR1, ITPRID2, JAK1, JAK2, JUN, JUNB, JUND, JUP, KARS1, KAT5, KDM1A, KEAP1, KHDRBS1, KHSRP, KIF11, KIF18A, KIF1B, KIF20A, KIF20B, KIF22, KIF23, KIF2A, KIF2C, KIF5B, KIFC1, KLHL22, KNL1, KPNA2, KPNA3, KPNB1, KRT18, LARP1, LARP7, LARS1, LCK, LCMT1, LDHA, LDHB, LDHC, LGALS3, LGALS3BP, LMNA, LMNB1, LMNTD1, LMO4, LONRF1, LRRC59, LRRFIP1, LRRK1, LUZP1, MACROH2A1, MAGEB2, MAN2C1, MAP3K1, MAP3K14, MAP3K3, MAP4, MAP4K4, MAPK1, MAPK3, MAPKAP1, MAPT, MARCKSL1, MATK, MATR3, MAU2, MCM10, MCM2, MCM3, MCM4, MCM5, MCM6, MCPH1, MCRS1, MDC1, MDH1, MDH2, MED12, MED17, MED21, MID2, MKI67, MKRN2, MLH1, MMS22L, MNAT1, MORC3, MORF4L1, MORF4L2, MOV10, MRE11, MRM2, MRPL36, MSH2, MSH3, MSH6, MSN, MT-ND1, MTA2, MTHFD1, MTOR, MUS81, MVP, MYBBP1A, MYC, MYCN, MYH10, MYH14, MYH9, MYL12A, MYOZ1, NAA15, NABP2, NACA, NAP1L1, NAT10, NBN, NCAPD3, NCAPG2, NCOA1, NCOA2, NCOA3, NDC1, NELFB, NFE2L2, NFIC, NFYA, NINL, NIPBL, NKAPL, NKRF, NME1, NMI, NOL11, NOLC1, NOP2, NOP56, NPC2, NPEPPS, NPM1, NRIP1, NSD2, NSF, NSMCE1, NSMCE2, NSMCE3, NUCLEOLIN, NUDC, NUFIP1, NUFIP2, NUMA1, NUP107, NUP133, NUP153, NUP155, NUP160, NUP214, NUP93, OBSCN, ODF2, OGFR, OGT, OLA1, ORC2, ORC3, P4HB, PA2G4, PABPC1, PABPC4, PAICS, PALB2, PALLD, PARG, PARP1, PARP4, PAX2, PCBP1, PCBP2, PCLAF, PCMT1, PCMTD2, PCNA, PDCD6IP, PDE12, PDGFRA, PDIA4, PDLIM5, PDS5A, PEG3, PEX5, PFKL, PFKM, PFKP, PFN1, PGAM5, PGD, PGK1, PGR, PHB2, PHF12, PHGDH, PIAS1, PIAS4, PIK3R1, PILRB, PIN1, PISD, PKM, PLEC, PLEKHA2, PLK1, PML, PMS2, POLB, POLD1, POLE, POLH, POLN, POLR1A, POLR2A, POLR2C, POLR2D, POLR2E, POLR2G, POLR2H, POLR2I, POLR2J, POLR2M, POM121, POMGNT1, POT1, POU2F1, PPA1, PPFIA1, PPHLN1, PPP1CA, PPP1CB, PPP1CC, PPP1R13B, PPP1R18, PPP1R3A, PPP1R9B, PPP2CA, PPP2R5C, PPP6C, PPP6R1, PPP6R3, PRAME, PRC1, PRDX1, PREP, PRKAA2, PRKAG3, PRKCSH, PRKDC, PRKRA, PRMT1, PRMT5, PRPF19, PRPF3, PRPF39, PRPF6, PRR5, PSAP, PSMA1, PSMA5, PSMA6, PSMA7, PSMB5, PSMC1, PSMC2, PSMC3, PSMC4, PSMC5, PSMC6, PSMD1, PSMD11, PSMD12, PSMD13, PSMD14, PSMD2, PSMD3, PSMD4, PSMD6, PSMD7, PSMD9, PSME3, PSMG1, PTBP1, PYCARD, PYGL, RACGAP1, RACK1, RAD1, RAD18, RAD21, RAD23B, RAD50, RAD51, RAD51B, RAD52, RAD54L2, RAD9A, RALY, RAN, RANBP9, RANGAP1, RARS1, RB1, RBBP4, RBBP5, RBBP7, RBBP8, RBL1, RBL2, RBM14, RBM28, RBM45, RBM6, RCC1L, RCHY1, RCL1, RDX, RECQL, RECQL4, RECQL5, RELA, REV1, RFC1, RFC2, RFC4, RHNO1, RICTOR, RIF1, RMI1, RMI2, RNASEH2A, RNF168, RNF169, RNF216, RNF6, RNGTT, RNMT, RPA1, RPA2, RPA3, RPAP2, RPAP3, RPGRIP1, RPL10, RPL10A, RPL11, RPL12, RPL14, RPL15, RPL17, RPL18, RPL18A, RPL21, RPL23, RPL23A, RPL24, RPL27, RPL27A, RPL28, RPL29, RPL3, RPL30, RPL31, RPL32, RPL34, RPL35, RPL36, RPL37A, RPL4, RPL5, RPL6, RPL7, RPL7A, RPL8, RPL9, RPLP1, RPLP2, RPRD1A, RPRD1B, RPS11, RPS12, RPS13, RPS14, RPS15A, RPS16, RPS18, RPS19, RPS2, RPS23, RPS24, RPS25, RPS27, RPS3, RPS3A, RPS5, RPS6, RPS7, RPS8, RPS9, RPSA, RPTOR, RSL1D1, RTKN2, RUNX1, RUNX1T1, RUVBL1, RUVBL2, RWDD2B, RWDD4, SACK1A, SACK1H, SAGE1, SART3, SCAI, SDK2, SEC13, SEC16A, SEC23A, SEC23B, SEC23IP, SEC24B, SEC24C, SEC31A, SEPTIN7, SEPTIN9, SERPINH1, SETD1A, SETX, SF3A1, SF3A3, SF3B1, SF3B2, SF3B3, SFPQ, SGO2, SH2B1, SIM2, SKP1, SKP2, SLAIN2, SLC39A10, SLC39A6, SLF1, SLF2, SLFN11, SLX4, SLX4IP, SMAD3, SMARCA2, SMARCA4, SMARCA5, SMARCB1, SMARCC1, SMARCC2, SMARCD2, SMC1A, SMC3, SMC5, SMC6, SMCHD1, SMG7, SMTN, SNAP91, SND1, SNRNP200, SNRPD3, SNX3, SNX6, SNX9, SOX30, SP1, SPAG9, SPATA4, SPMAP2L, SPTAN1, SPTBN1, SQSTM1, SRP68, SRP72, SRSF1, SSB, SSRP1, SSX2IP, STAC2, STAG1, STAT1, STAT5A, STAU1, STIP1, STN1, STRAP, STRN, SUMO1, SUMO2, SUPT16H, SUPT5H, SUPT6H, SUZ12, SYCP3, SYNCRIP, SYT6, TACC3, TAF15, TAF1B, TALDO1, TARDBP, TARS1, TATDN2, TBL3, TCEA2, TCEANC, TCOF1, TCP1, TERF1, TERF2, TERF2IP, TEX101, TFAP2A, TFAP2C, TFAP4, TFG, TFPT, TFRC, THOC3, TIAL1, TINF2, TKT, TLE4, TLN1, TMPRSS12, TNKS, TNKS2, TNPO1, TNRC6A, TNRC6B, TNRC6C, TNS2, TONSL, TOP1, TOP2A, TOP3A, TOPBP1, TP53, TP53BP1, TP63, TP73, TPI1, TPM1, TPM3, TPP2, TPR, TPTE2, TPX2, TRA2B, TRIM24, TRIM25, TRIM27, TRIM28, TRIM29, TRIM33, TRIM45, TRIM46, TRIM74, TRNAU1AP, TROAP, TSEN54, TSGA10IP, TSLIG3A, TTN, TUBA1C, TUBA4A, TUBB, TUBB3, TUBB4B, TUBB6, TUBB8, TUBG1, TULP2, TXLNA, UBA1, UBAP2, UBAP2L, UBC, UBE2D1, UBE2D2, UBE2D3, UBE2E1, UBE2E2, UBE2E3, UBE2I, UBE2J1, UBE2K, UBE2L3, UBE2N, UBE2T, UBE2W, UBE3A, UBR1, UBR2, UBTF, UBXN1, UCHL5, UGGT1, UIMC1, UPF1, USF2, USH2A, USO1, USP11, USP2, USP37, USP7, USP9X, UTP4, VARS1, VCL, VCP, VDR, VEGFA, VHL, VPS35, VSIG8, WAPL, WDR48, WDR5, WDR6, WEE1, WIZ, WNT2B, WRN, WRNIP1, WWOX, XIAP, XPO1, XRCC5, XRCC6, XRN2, YBX1, YTHDF3, YWHAE, YWHAQ, YWHAZ, ZBTB1, ZBTB14, ZBTB47, ZBTB48, ZC3H11A, ZC3HAV1, ZCCHC8, ZDHHC5, ZFR, ZHX1, ZMIZ1, ZMYM3, ZNF207, ZNF280D, ZNF326, ZNF350, ZNF423, ZNF827, ZSCAN21, ZYG11B, ZZZ3
Column: 41467_2022_29335_MOESM11_ESM.xlsx-Fig_1D-Source_data_Fig_1_BRCA1_interactors_gene_names

Genes (688): ABCA1, ABCA6, ABCA8, ABI3BP, ABL1, ABLIM1, ACACB, ACADVL, ACKR1, ACKR3, ACO1, ADAM12, ADAMTS1, ADAMTS2, ADAMTS5, ADAMTSL3, ADCY9, ADGRA2, ADGRF5, ADGRL2, ADGRL4, ADH1B, ADH5, ADIPOQ, ADRB2, AGTR1, AHR, AKAP11, AKAP13, ALPL, ANGPTL2, ANK2, ANXA11, ANXA6, AOC3, AOX1, AP1S2, APLNR, APPBP2, AQP7, ARAP3, ARB2A, ARHGAP5, ARHGAP6, ARID4A, ARID5B, ARL6IP5, ARMCX1, ARMCX3, ASB8, ASPA, ATP10D, ATP1A2, ATP8B4, AXL, BACE1, BACH2, BANK1, BASP1, BAZ2B, BBIP1, BBX, BCL11B, BCL2, BCL6, BDH2, BHLHE41, BHMT2, BLCAP, BLTP1, BMP2, BNC2, BTG1, C14orf132, C1orf54, C6orf120, C7, CALCOCO1, CALCRL, CALHM2, CAPN3, CAPRIN2, CAPZA2, CARD10, CAST, CAT, CAVIN2, CBFA2T3, CBX7, CCDC92, CCL14, CCL21, CCN5, CD1C, CD1D, CD200, CD209, CD248, CD302, CD34, CD81, CD93, CDC14B, CDC42BPB, CDH5, CDKN1A, CDO1, CEACAM1, CEBPA, CEMIP2, CEP68, CFD, CFHR1, CFI, CFP, CGRRF1, CH25H, CHD9, CHL1, CHN1, CHRDL1, CHSY1, CIDEC, CITED2, CKMT2, CLDN5, CLEC10A, CLEC11A, CLEC3B, CLIC5, CLIP3, CLK1, CLK4, CNN1, CNN2, CNN3, COL14A1, COL16A1, COLEC12, COPZ2, CORO2B, COX7A1, CPM, CPT1A, CR2, CRIM1, CRTAP, CRTC3, CST3, CTBP1, CTDSP1, CTDSP2, CTNND1, CTSB, CTSF, CX3CR1, CXCL2, CYFIP2, CYP26B1, CYTL1, CZIB, DAAM2, DAB2, DCHS1, DCLK1, DCP2, DDR2, DENND2B, DENND5A, DEPP1, DGKA, DHRS3, DIXDC1, DKK2, DMXL1, DNAJB4, DNASE1L3, DOCK9, DPYSL3, DST, DUSP1, DYNC2H1, ECHDC1, ECM1, ECM2, EDNRB, EFEMP1, EFEMP2, EFNB2, EGR1, EGR2, EGR3, EHD2, EHD3, EID1, EIF4G3, ELK3, ELMO1, ELN, EMCN, EMILIN1, EML1, EMP1, EMP3, ENG, ENPEP, ENPP4, ENTPD1, ENTPD4, EPAS1, EPB41L2, EPB41L3, EPS15, EPS8, ERG, ESD, ESR1, ETS2, EZH1, F13A1, F2R, FADS3, FAM13A, FAM13B, FAT4, FAXDC2, FBLN5, FBXL5, FBXL7, FCER1A, FCGRT, FEZ1, FGF1, FGF7, FKBP14, FKBP1B, FLI1, FLNC, FLRT2, FMO1, FMO2, FMOD, FNDC3A, FOLR2, FOS, FOSB, FOXN3, FOXO1, FRMD4B, FRY, FRZB, FST, FTO, FXYD1, FZD1, G0S2, GADD45A, GAS1, GAS6, GAS7, GEM, GFPT2, GGT5, GJA4, GLI3, GLIPR1, GLT8D1, GLT8D2, GNAQ, GNB5, GNG11, GPC3, GPRASP1, GPX1, GPX3, GRAMD2B, GRK5, GSN, GSPT2, GSTM2, GSTT1, GUCY1B1, GYG2, GYPC, HBA1, HBB, HDGFL3, HEG1, HERC1, HEY1, HGF, HHEX, HMBOX1, HOXA5, HOXA9, HSD17B8, HSPB6, HSPB8, HSPG2, HTR2B, IER2, IFFO1, IGF1, IGF2, IGFBP4, IGFBP6, IL10RB, IL11RA, IL33, IL4R, IL6, INPP1, IQSEC1, IRS1, ISCU, ITGA3, ITGA7, ITGB1, ITGB1BP1, ITGB4, ITIH5, ITM2B, ITSN1, JAK1, JAM2, JAM3, JCAD, JMJD1C, JUN, JUNB, KAT2B, KDR, KLF10, KLF2, KLF4, KLF6, KLF7, KLHL20, KLHL3, LAMA2, LAMC1, LARP6, LBH, LDB2, LDLRAD4, LEF1, LEP, LEPR, LEPROT, LHFPL6, LIMS2, LIPA, LIPT1, LMO2, LMO3, LMOD1, LPAR1, LPL, LRP1, LRRC32, LTBP3, LXN, LYVE1, LZTFL1, MAB21L1, MACROH2A1, MAFB, MAN1A1, MAN2A1, MAN2C1, MAOB, MAP1B, MAP1LC3B, MAP3K3, MAP4K4, MAST4, MATN2, MBNL2, MCTP1, MDFIC, ME3, MECOM, MEF2C, MEIS2, MEOX1, MEOX2, MFAP4, MICAL1, MITF, MMD, MME, MMP23B, MMRN1, MMRN2, MN1, MOAP1, MPHOSPH8, MPRIP, MRTFB, MSANTD2, MSL1, MSR1, MSX1, MYH11, MYO15B, MYO18A, MYO1C, NACC2, NAP1L3, NBEA, NBL1, NBR1, NCALD, NDN, NEK9, NGFR, NIBAN1, NID2, NINJ2, NISCH, NLGN4X, NLRP1, NOP53, NOVA1, NPC2, NR2F2, NR3C1, NR3C2, NRP1, NT5E, NTRK2, NYNRIN, OGA, OGN, OLFM1, OLFML1, OLFML2A, OLFML2B, OSBPL8, OSR2, OSTM1, OTULINL, P2RY14, PALM2AKAP2, PAMR1, PARM1, PARVA, PC, PCDH9, PCDHGA1, PCMTD2, PCOLCE, PCSK5, PDE1A, PDE2A, PDGFD, PDGFRA, PDGFRB, PDGFRL, PDK4, PDLIM3, PDPN, PDZRN3, PELI2, PER3, PFDN5, PHACTR2, PHLDA1, PHLDA3, PID1, PIK3IP1, PIP4K2A, PKD2, PKIG, PLA2G2A, PLAAT3, PLAGL1, PLD3, PLEKHO1, PLIN1, PLK2, PLN, PLPP1, PLPPR4, PLSCR4, PLTP, PLVAP, PLXDC1, PNISR, PNMA1, PNRC2, PPARG, PPP1R16B, PPP1R1A, PPP3CA, PRCP, PRKD1, PRNP, PROCR, PROS1, PRRX1, PRUNE2, PTEN, PTGER3, PTGIS, PTN, PTPRB, PTPRD, PTPRE, PURA, QKI, RAB11FIP2, RAMP2, RAMP3, RANGRF, RAP1B, RAPGEF2, RASA1, RASA4, RASIP1, RBM5, RBM6, RBMS1, RBMS3, RBP4, RBPMS, RCAN2, RCBTB2, RECK, RELN, RETREG1, RETREG3, RGCC, RGL1, RGS4, RHOBTB3, RIPOR2, RND3, RNF144A, ROBO1, ROR2, RPL13A, RPS6KA2, RRAS, RTN1, RTN3, RUNDC3B, S100A4, S100B, S1PR1, SAA2, SASH1, SATB1, SCAF11, SCG5, SCGB1D2, SELP, SEMA3G, SERINC1, SERINC3, SERPINB6, SERPINF1, SERPINH1, SETBP1, SFXN3, SGCD, SGK1, SH3BGRL, SH3PXD2A, SH3TC1, SHOC2, SIDT2, SKAP2, SLC12A2, SLC16A7, SLC19A3, SLC25A20, SLC25A46, SLC35G2, SLC38A10, SLIT2, SLIT3, SMAD3, SMARCA1, SNED1, SNRK, SNTB2, SNX2, SOD3, SORL1, SOX17, SPATA20, SPOP, SPRY1, SPRY2, SPTAN1, SPTBN1, SRI, SRPX2, SSBP2, SSPN, STAB1, STARD13, STAT5B, STBD1, STK17A, STX8, STXBP1, SVEP1, SVIL, SYNE1, SYNE3, SYNPO, TASOR, TBC1D2B, TCF4, TCL1A, TEK, TENM4, TERF2IP, TFPI, TGFB1, TGFBR2, THBD, THBS4, THSD1, THSD7A, THY1, THYN1, TIE1, TIMP1, TIMP2, TIMP4, TLR7, TMEM100, TMEM204, TMX4, TNFRSF1A, TNFSF12, TNN, TNS2, TOR1AIP1, TPK1, TPST1, TPST2, TRAF5, TRAM2, TRIM52, TRIM8, TRIOBP, TRPC1, TSHZ2, TSPAN3, TSPAN4, TSPAN7, TSPYL1, TTC28, TUBB2A, TWIST1, TXNDC15, TXNIP, VAT1, VCL, VEGFB, VEGFD, VGLL3, VSTM4, VTI1B, VWF, WBP1L, WDR19, WSB1, YPEL5, ZBTB38, ZDHHC17, ZEB1, ZEB2, ZFHX3, ZFHX4, ZFP36, ZFP36L1, ZFP36L2, ZFPM2, ZMAT3, ZNF106, ZNF280D, ZNF423, ZNF573
Column: 41467_2022_29335_MOESM11_ESM.xlsx-Supplementary_Fig_11-Unnamed_3

Genes (289): ACAP1, ACP2, ACSL5, ADAM8, AIM2, ALOX5AP, AOAH, APOBEC3C, APOBEC3F, APOC1, APOE, APOL1, APOL2, APOL3, ARAP2, ARHGEF3, BCL2A1, BCL3, BIN2, BIRC3, BLNK, BTK, BTN2A2, BTN3A1, BTN3A3, C1QA, C1QB, C2, C3AR1, CASP1, CASP4, CCL18, CCL3, CCL4, CCR1, CCR5, CD14, CD163, CD38, CD3E, CD3G, CD40, CD47, CD6, CD7, CD72, CD84, CD86, CD8A, CD96, CFLAR, CIITA, CLEC2D, CLEC4A, CLEC7A, CRTAM, CSF2RA, CST7, CTLA4, CTSH, CTSW, CX3CL1, CXCR4, CXCR6, CYBA, CYBB, CYLD, DCK, DDX60, DENND1C, DENND2D, DNAJA1, DRAM1, DRC9, E2F5, EFHD2, EIF2AK2, ERAP1, ERAP2, FAM117A, FAS, FASLG, FCER1G, FCGR1A, FCGR2A, FCGR2C, FCGR3B, FGR, FNBP1, FPR1, FPR3, FUCA1, GCA, GCH1, GLRX, GNLY, GPR65, GPSM3, GSAP, GZMB, GZMH, HCK, HERC5, HERC6, HLA-A, HLA-B, HLA-C, HLA-DOB, HLA-F, HLA-G, HPSE, ICAM1, ICOS, IDO1, IFI16, IFI30, IFI35, IFI6, IFIT2, IFIT3, IFIT5, IFITM1, IFITM3, IFNG, IGFLR1, IGSF6, IKZF1, IL15, IL15RA, IL18, IL18RAP, IL21R, IL27RA, IL2RB, IRF1, IRF4, IRF7, IRF9, ISG20, ITGAM, ITGB2, ITGB7, JAK2, KLRC2, KLRD1, LAG3, LAIR1, LAMP3, LAPTM5, LAT, LAT2, LDHB, LGALS2, LGALS3BP, LGALS9, LILRB1, LILRB2, LILRB4, LY75, MAP4K1, MARCO, MAT2B, MCL1, MELK, MICB, MMP9, MX2, NADK, NCF1, NCF2, NCK1, NFE2L3, NFKB2, NFKBIA, NFKBIE, NKG7, NMI, NPL, NR1H3, NUAK2, OAS1, OAS2, OAS3, OASL, OPTN, P2RX5, PARP12, PDE4B, PDE4DIP, PHF11, PIM2, PLA2G4C, PLA2G7, PLCG2, PLCL2, PLEK, PLGRKT, PMAIP1, PRF1, PRKCQ, PSIP1, PSMB10, PSME1, PSME2, PSTPIP1, PTPN22, PTPN6, PTPN7, PUM3, PVRIG, RASSF4, RELB, RESF1, RFX5, RHBDF2, RHNO1, RHOF, RIGI, RIPK2, RUNX3, SAMD9, SAMHD1, SEMA4D, SH2D1A, SHFL, SIGLEC1, SIRPG, SLAMF1, SLAMF7, SLC12A7, SLC15A3, SLC25A22, SLC5A6, SLC7A7, SLFN12, SMCHD1, SNX10, SOCS1, SP100, SP110, SP140, SP140L, SPI1, SPIB, ST6GALNAC4, ST6GALNAC5, STAP1, STAT1, STK17B, SYK, TANK, TAP2, TAPBP, TAPBPL, TCIRG1, TDRD7, TENT5C, TFEC, TGM2, THEMIS2, TLR1, TLR2, TNFAIP2, TNFAIP3, TNFRSF14, TNFRSF9, TRAT1, TRD, TRIM14, TRIM38, TRMT11, TRPV2, TVP23B, TYMP, TYROBP, UBE2L6, USP15, USP18, VAMP5, VASH2, VAV1, VOPP1, WARS1, XAF1, XCL1, XCL2, ZBED2, ZMYM6, ZNF267
Column: 41467_2022_29335_MOESM11_ESM.xlsx-Supplementary_Fig_11-Unnamed_4

Genes (74): AHI1, ALG6, BCL6B, BIRC2, BIRC3, BMP2K, BSPRY, CDK8, CLPTM1, COMMD3, COMMD3-BMI1, CREB1, CSDE1, CSF2RB, CSRP1, DSP, DTX4, DUSP22, EGFR, EIF5A, ELF3, EML2, ENTREP1, ETV3L, FBRS, FFAR2, GATA4, GLRA2, GPBP1, GPR21, GREM1, HIVEP1, ICAM1, IRF8, ITPKC, KAT7, KIT, KRTAP13-1, KSR1, MADCAM1, MLLT11, MPZL2, MSL1, NCS1, NDUFS2, NTNG1, ORAI1, PAK3, PATJ, PFN1, PRDM12, RABGAP1, REL, RELT, RPS6KA4, SCAF1, SEC24A, SETD5, SH2B3, SLC12A8, SORL1, ST7, TDRD10, TNFAIP3, TOM1L1, TOR3A, TRPT1, UBE2E1, UBL7, UCK2, VANGL2, VIM, VRTN, ZNRF1
Column: 41467_2022_29335_MOESM11_ESM.xlsx-Supplementary_Fig_14-Unnamed_3

Genes (296): ABLIM1, ACTB, ACTBL2, ACTC1, ACTN1, ACTN4, ACTR2, ACTR3, AHDC1, ALYREF, ANXA2, ARHGEF18, ARPC1B, ARPC3, ARPC4-TTLL3, ARPC5, ARPC5L, ATP5F1A, ATP5F1B, BANF1, BASP1, C19orf53, CALD1, CALML5, CAPZA1, CAPZA2, CAPZB, CAVIN1, CD109, CD55, CDC42, CENPF, CFL1, CFL2, CHTOP, CLTA, CNBP, COL6A3, CORO1C, CPS1, CRIP1, CSNK1A1, CSRP1, CTSD, CTTN, DBN1, DCD, DDB1, DDX3X, DDX5, DNAJA1, DOCK7, DSG1, DSP, DST, DYNLL1, EEF1A1, EEF1B2, EEF1D, EEF1G, EEF2, EFHD1, EFHD2, EIF4A1, EIF5A, ENO1, ERH, EWSR1, FAU, FLII, FLNA, FLNB, FOLR1, FTH1, FUS, G3BP1, GAPDH, GCFC2, GNB2, GNG12, GNPTG, GRN, GSN, GSTP1, H1-10, H1-3, H1-5, H2AX, H2BC11, H2BC18, HBB, HINT1, HMGA1, HMMR, HNRNPA1, HNRNPA2B1, HNRNPA3, HNRNPAB, HNRNPC, HNRNPD, HNRNPH1, HNRNPH2, HNRNPH3, HNRNPK, HNRNPM, HNRNPU, HSP90AB1, HSP90B1, HSPA5, HSPA8, HSPA9, HSPB1, HSPD1, IGLL5, ILF2, IQGAP1, KPNA2, KRT1, KRT16, KRT18, KRT6B, KRT7, KRT8, LGALS1, LGALS3BP, LIMA1, LIMCH1, LMNA, LMO7, LOXHD1, LRCH3, LRRFIP2, LTF, LUZP1, LYZ, MATR3, MFSD1, MPRIP, MVP, MYH10, MYH9, MYL12B, MYL6, MYL6B, MYO18A, MYO1B, MYO1C, NAA50, NEXN, NONO, NPM1, NPTX1, NUCLEOLIN, PABPC1, PALM2AKAP2, PARP1, PAWR, PCMT1, PCNA, PDLIM1, PGAM5, PHGDH, PIP, PKM, PLEC, PPIA, PPM1G, PPP1CA, PPP1R12A, PPP1R18, PPP1R9B, PRDM13, PRDX1, PRLHR, PRMT3, PTBP1, PTGFRN, PTRHD1, RAI14, RAN, RBM3, RBMX, RPL10, RPL10A, RPL11, RPL12, RPL13, RPL14, RPL18, RPL19, RPL21, RPL22, RPL23, RPL23A, RPL24, RPL26, RPL27, RPL27A, RPL28, RPL29, RPL30, RPL31, RPL32, RPL34, RPL35A, RPL36, RPL37A, RPL4, RPL6, RPL7, RPL7A, RPL8, RPL9, RPLP1, RPLP2, RPS11, RPS12, RPS13, RPS14, RPS15, RPS16, RPS18, RPS2, RPS20, RPS23, RPS25, RPS27A, RPS28, RPS3, RPS3A, RPS4X, RPS5, RPS6, RPS7, RPS8, RTRAF, S100A10, S100A7, S100A8, S100A9, SAA1, SACK1D, SAFB, SEC61A2, SERBP1, SERPINH1, SFPQ, SIPA1, SLC25A10, SLC25A5, SLC26A5, SLC7A5, SLPI, SMTN, SPECC1L, SPG11, SPTAN1, SPTBN1, SRP14, SRP68, SRSF1, SRSF3, SRSF9, SSBP1, STATH, SUB1, SVIL, SZT2, TAF15, TCP1, TF, THRAP3, TJP1, TMEM196, TMOD3, TMPO, TPM1, TPM2, TPM3, TPM4, TRAF3, TRIM21, TUBA4A, TUBB, TUBB4A, TUFM, TWF1, TXN, VAPA, VIM, XRCC5, XRCC6, YBX1, YWHAE, ZC3HAV1, ZSWIM5
Column: 41467_2022_29335_MOESM11_ESM.xlsx-Supplementary_Fig_17_proteins-Unnamed_30

Paper: PMC8989921
